Paper: PMC10293381
Source: Rummagene, which extracts columns of genes from supplementary tables. Genes are given as human symbols even where the study used another organism, and not in the table's order.

Column: 12035_2023_3366_MOESM5_ESM.xlsx-Upregulated-Unnamed_0
Caption: DEGs (Fig. 2F). Full information on DEGs related to PA is available in Table **S4**  Supplementary Table 4 (XLSX 168 KB)
Genes (343): ABCA1 ABHD3 ABTB3 ACAT2 ACSL3 AK4 ANGPTL4 ANKRD10 ANPEP APOBEC3G APOL2 APOL6 ARAP2 ARID5A ARL5B ATF3 ATP2B1 ATP6V1B2 B3GNT2 BATF2 BEX2 BHLHE40 BIRC3 BNIP3 BST2 BTG1 C21orf91 CA12 CASP4 CCDC59 CCDC71L CCL7 CCL8 CCNT1 CD274 CD276 CD68 CDCP1 CEBPB CEBPG CENPL CHST11 CLCN6 CLDN1 CMPK2 COQ10B CPD CPEB4 CREM CSF1 CSRNP1 CSTB CTSL CTSS CX3CL1 CXCL10 CXCL11 CXCL9 CYP51A1 CYSTM1 DAB2 DBI DDIT3 DDIT4 DDX60 DDX60L DHCR7 DKK1 DNAJB9 DRAXIN DTX3L DUSP5 DUSP6 DYRK3 E2F7 EDNRA EEIG1 EGR2 EIF2AK2 EPAS1 EPB41 EPSTI1 ERO1A ERRFI1 ETS2 EXOSC6 FABP3 FADS1 FADS2 FBXO39 FDFT1 FEM1C FGR FNIP1 FNIP2 FOSL1 FTH1 GBP1 GBP2 GBP3 GBP4 GBP5 GCLC GCLM GDF15 GEM GLRX GM2A GNA13 GPAT3 GPNMB GSR HBEGF HELZ2 HERC5 HERC6 HERPUD1 HIF1A HK2 HKDC1 HMGA2 HMGCR HMGCS1 HMMR HMOX1 HOMER1 HSPA13 HSPA5 HSPA9 ICAM1 IDO1 IER2 IFI16 IFI27 IFI30 IFI35 IFI44 IFI44L IFI6 IFIH1 IFIT1 IFIT2 IFIT3 IFITM1 IL1R1 IL33 IL6 INSIG1 IRAK2 IRF1 ITGA2 ITK ITPRIP JAK2 KIF1A KITLG KLF10 KLF11 KLF5 KLF6 LAP3 LARP4 LARP6 LDLR LGALS9 LHFPL2 LIF LIPA LIPG LPIN1 MAFF MAFG MAP1LC3B MAP2 MAPK6 ME1 MGP MIMS1 MMP1 MSC MSMO1 MT1X MX1 MX2 MXD1 MYC MYD88 NAMPT NCOA7 NDRG1 NFIL3 NFKB1 NFKBIA NFKBIZ NLRC5 NMI NOCT NPC1 NRBF2 NT5C3A NUDCD1 NUMB OAS1 OAS2 OAS3 OASL OTUD4 PAN2 PARP12 PARP14 PATL1 PFKFB3 PGD PHLDA1 PIM1 PLAAT4 PLAU PLAUR PLIN2 PLSCR1 PMAIP1 PNP PNPT1 POR PPIF PPM1K PPP1R15A PPP1R3B PSMB9 PTGS2 PTX3 RALA RASD1 RASSF8 RBMXL1 RDH10 RGS16 RGS2 RGS4 RHBDF2 RIGI RIPK2 RND3 RNF114 RNF122 RNF149 RNF19B RNF213 RPL17-C18orf32 RRAGC RSAD2 RTP4 RYR1 SAMD9 SAMD9L SAMHD1 SAT1 SCD SCML1 SDCBP SDE2 SEC24A SECTM1 SELENOI SEPHS2 SERINC5 SERPINB8 SERPING1 SESN2 SGK1 SH3BP5 SLC15A4 SLC16A1 SLC25A25 SLC25A28 SLC2A3 SLC30A1 SLC33A1 SLC35G2 SLC39A14 SLC39A8 SLC3A2 SLC43A3 SLC7A11 SLFN5 SOAT1 SOCS3 SOX11 SP100 SP110 SPP1 SPSB1 SQLE SQOR SQSTM1 SREBF2 SRXN1 STARD4 STAT1 SUPV3L1 TAP1 TAP2 TCIM TDO2 TDRD7 TGIF1 THEMIS2 TMED5 TMED7-TICAM2 TMEM135 TMEM154 TMEM158 TMEM41B TNFAIP3 TNFAIP8 TNFSF10 TOP1 TRAF1 TRAFD1 TRIB1 TRIB3 TRIM21 TRIM25 TRIM69 TXNRD1 TYMP UBC UBE2L6 UGDH USP18 VEGFC WARS1 WTAP XAF1 XBP1 XIRP1 XRN1 ZBTB41 ZBTB43 ZC3HAV1 ZFP36 ZNF267 ZNFX1

Column: 12035_2023_3366_MOESM5_ESM.xlsx-Upregulated-Unnamed_1
Caption: DEGs (Fig. 2F). Full information on DEGs related to PA is available in Table **S4**  Supplementary Table 4 (XLSX 168 KB)
Genes (345): ABCA1 ABHD3 ABTB3 ACAT2 ACSL3 AK4 ANGPTL4 ANKRD10 ANPEP APOBEC3G APOL2 APOL6 ARAP2 ARID5A ARL5B ATF3 ATP2B1 ATP6V1B2 B3GNT2 BATF2 BEX2 BHLHE40 BIRC3 BNIP3 BST2 BTG1 C21orf91 CA12 CASP4 CCDC59 CCDC71L CCL7 CCL8 CCNT1 CD274 CD276 CD68 CDCP1 CEBPB CEBPG CENPL CHST11 CLCN6 CLDN1 CMPK2 COQ10B CPD CPEB4 CREM CSF1 CSRNP1 CSTB CTSL CTSS CX3CL1 CXCL10 CXCL11 CXCL9 CYP51A1 CYSTM1 DAB2 DBI DDIT3 DDIT4 DDX60 DDX60L DHCR7 DKK1 DNAJB9 DRAXIN DTX3L DUSP5 DUSP6 DYRK3 E2F7 EDNRA EEIG1 EGR2 EIF2AK2 EPAS1 EPB41 EPSTI1 ERO1A ERRFI1 ETS2 EXOSC6 FABP3 FADS1 FADS2 FBXO39 FDFT1 FEM1C FGR FNIP1 FNIP2 FOSL1 FTH1 GBP1 GBP2 GBP3 GBP4 GBP5 GCLC GCLM GDF15 GEM GLRX GM2A GNA13 GPAT3 GPNMB GSR HBEGF HELZ2 HERC5 HERC6 HERPUD1 HIF1A HK2 HKDC1 HMGA2 HMGCR HMGCS1 HMMR HMOX1 HOMER1 HSPA13 HSPA5 HSPA9 ICAM1 IDO1 IER2 IFI16 IFI27 IFI30 IFI35 IFI44 IFI44L IFI6 IFIH1 IFIT1 IFIT2 IFIT3 IFITM1 IL1R1 IL33 IL6 INSIG1 IRAK2 IRF1 ITGA2 ITK ITPRIP JAK2 KIF1A KITLG KLF10 KLF11 KLF5 KLF6 LAP3 LARP4 LARP6 LDLR LGALS9 LHFPL2 LIF LIPA LIPG LPIN1 MAFF MAFG MAP1LC3B MAP2 MAPK6 ME1 MGP MIMS1 MMP1 MSANTD3-TMEFF1 MSC MSMO1 MT1X MX1 MX2 MXD1 MYC MYD88 NAMPT NCOA7 NDRG1 NFIL3 NFKB1 NFKBIA NFKBIZ NLRC5 NMI NOCT NPC1 NRBF2 NT5C3A NUDCD1 NUMB OAS1 OAS2 OAS3 OASL OTUD4 PAN2 PARP12 PARP14 PATL1 PFKFB3 PGD PHLDA1 PIM1 PLAAT4 PLAU PLAUR PLIN2 PLSCR1 PMAIP1 PNP PNPT1 POR PPIF PPM1K PPP1R15A PPP1R3B PSMB9 PTGS2 PTX3 RALA RASD1 RASSF8 RBMXL1 RDH10 RGS16 RGS2 RGS4 RHBDF2 RIGI RIPK2 RND3 RNF114 RNF122 RNF149 RNF19B RNF213 RPL17-C18orf32 RRAGC RSAD2 RTP4 RYR1 SAMD9 SAMD9L SAMHD1 SAT1 SCD SCML1 SDCBP SDE2 SEC24A SECTM1 SELENOI SEPHS2 SERINC5 SERPINB8 SERPING1 SESN2 SGK1 SH3BP5 SLC15A4 SLC16A1 SLC25A25 SLC25A28 SLC2A3 SLC30A1 SLC33A1 SLC35G2 SLC39A14 SLC39A8 SLC3A2 SLC43A3 SLC7A11 SLFN5 SOAT1 SOCS3 SOD2 SOX11 SP100 SP110 SPP1 SPSB1 SQLE SQOR SQSTM1 SREBF2 SRXN1 STARD4 STAT1 SUPV3L1 TAP1 TAP2 TCIM TDO2 TDRD7 TGIF1 THEMIS2 TMED5 TMED7-TICAM2 TMEM135 TMEM154 TMEM158 TMEM41B TNFAIP3 TNFAIP8 TNFSF10 TOP1 TRAF1 TRAFD1 TRIB1 TRIB3 TRIM21 TRIM25 TRIM69 TXNRD1 TYMP UBC UBE2L6 UGDH USP18 VEGFC WARS1 WTAP XAF1 XBP1 XIRP1 XRN1 ZBTB41 ZBTB43 ZC3HAV1 ZFP36 ZNF267 ZNFX1

Column: 12035_2023_3366_MOESM5_ESM.xlsx-Downregulated-Unnamed_0
Caption: DEGs (Fig. 2F). Full information on DEGs related to PA is available in Table **S4**  Supplementary Table 4 (XLSX 168 KB)
Genes (362): ABCC10 ACAP3 ACKR3 ACOT8 ACTA2 ACTC1 ACTG2 ADAMTS10 ADAMTS15 AKIP1 ALDH1B1 ALDH4A1 ALKBH7 ALPK2 ANKRD1 ANO4 ANXA3 ANXA6 AP1G2 APBB3 ARHGEF1 ARHGEF17 ARHGEF25 ARL4D ATF6B ATP6V0E2 AUTS2 AVEN B4GALT7 BAD BCAM BET1L BMP4 BOK BOP1 BTBD2 C11orf98 C12orf57 C18orf32 C1orf198 C8orf58 C8orf88 CABLES1 CABP7 CACNG4 CARD10 CCDC106 CCDC124 CCDC9B CCN2 CCS CD151 CDC42EP1 CDH11 CDH6 CDIPT CDK2 CHCHD5 CHLSN CKB CNN1 CNN2 CNPY4 CORO1B CPA4 CPSF1 CPT1C CRIP2 CRLF1 CSAD CSRP1 CTHRC1 CTIF CUL7 DAPK3 DBN1 DCAKD DCTN1 DDAH2 DELE1 DIXDC1 DLG4 DMPK DPM3 DUS1L DVL1 ECI1 EDN1 EGF EHBP1L1 EHD2 EMILIN1 EML3 ENTPD4 EPHB4 EPS8L2 ERBB2 ERCC2 FAAP100 FAAP20 FAM193B FAM89B FBLIM1 FBXW5 FCHSD1 FGFR2 FHIP2B FHOD1 FILIP1L FLYWCH2 FPGS FSCN1 FSD1 FZD2 FZD5 GABBR1 GABRE GADD45GIP1 GATD1 GDF6 GIGYF1 GLIS2 GPR39 GPS1 GPSM1 H1-10 H2BC5 HACD1 HDAC10 HEXIM1 HIP1R HSPB1 HYI IAH1 ID1 ID3 IDH2 IFFO1 INTS1 IRF3 ISYNA1 ITSN1 JUP KANK2 KCTD17 KCTD4 KDELR3 KIFC3 KIT KLHDC8B KRT19 KRT7 LAMA5 LCAT LIMD2 LIMS2 LIX1 LLGL1 LMF2 LMO7 LMOD1 LOXL3 LOXL4 LRCH4 LRP5 LRRC17 LXN LZTR1 MAGED4 MAN2C1 MAP3K12 MAPK12 MATCAP1 MBD3 MDFI MED16 MEIS3 MICALL2 MN1 MOSPD3 MPST MRNIP MRPL12 MRPL41 MRPS34 MSRB3 MST1 MTSS2 MUC1 MUS81 MXD4 MYL9 MYO1C MYRF NABP1 NDUFA11 NDUFC2 NEXN NFATC4 NHERF2 NLGN2 NME4 NMRAL1 NOX4 NPDC1 NPRL3 NR2F1 NUDT16L1 NUDT22 NXN OBSL1 OCA2 PABPC1L PACSIN3 PAFAH1B3 PALM PAXX PCBP4 PCDH10 PCSK7 PDK2 PDLIM2 PDLIM7 PHLDB1 PIAS3 PIDD1 PIGQ PIK3IP1 PILRB PLCB3 PLEKHG2 PLEKHG5 PLK2 PLPPR2 PLSCR3 PLXNA3 PLXNB1 PLXNB3 PMF1 PMM1 PNKP PNPLA2 POLD4 POLR2L PPOX PPP1R9B PRAG1 PRICKLE1 PRR5L PSKH1 QTRT1 RAB11FIP3 RAB15 RABL6 RAMP1 RARB RBM4B RCN3 RDH5 REC8 RHOT2 RNPEPL1 ROBO3 ROGDI ROMO1 RPRM RPUSD3 RRAS SAMD1 SAMD14 SARS2 SCRN2 SELENOH SEMA3F SERF1B SERTAD4 SESN3 SGSM2 SH3GLB2 SHARPIN SHISA4 SHROOM3 SIPA1 SLC10A3 SLC12A4 SLC25A11 SLC25A6 SLC2A4RG SLC38A10 SLC39A13 SLC4A3 SLC75A1 SLFN12 SMARCD3 SMCO4 SMIM11 SMTN SNRNP25 SPEG SPPL2B SPSB3 SSH3 ST6GAL2 STUB1 SUN2 SYDE1 SYNPO TAF1C TAF9B TAX1BP3 TEAD3 TGFB1I1 TGFB2 TGFB3 THBS1 THY1 TLN2 TM7SF2 TMED1 TMEM134 TMEM175 TMEM178A TMEM25 TMUB1 TNFRSF25 TNK2 TNS2 TOM1L2 TP53I13 TP53I3 TPM1 TPM2 TRAM2 TRAPPC14 TRAPPC5 TRIM41 TRMT2A TSPAN18 TSPAN2 TST TUBB2A TUBB2B TUBGCP6 UBL7 UCKL1 UPK3BL1 UQCC5 VGLL3 VPS51 WDR13 WNT5B XRCC1 YIF1B YIPF2 YPEL3 ZDHHC8 ZMIZ2 ZNF362 ZNF512B ZNF692 ZNF703 ZNRD2

Column: 12035_2023_3366_MOESM5_ESM.xlsx-Downregulated-Unnamed_1
Caption: DEGs (Fig. 2F). Full information on DEGs related to PA is available in Table **S4**  Supplementary Table 4 (XLSX 168 KB)
Genes (364): ABCC10 ACAP3 ACKR3 ACOT8 ACTA2 ACTC1 ACTG2 ADAMTS10 ADAMTS15 AKIP1 ALDH1B1 ALDH4A1 ALKBH7 ALPK2 ANKRD1 ANO4 ANXA3 ANXA6 AP1G2 APBB3 ARHGEF1 ARHGEF17 ARHGEF25 ARL4D ATF6B ATP6V0E2 AUTS2 AVEN B4GALT7 BAD BCAM BET1L BMP4 BOK BOP1 BTBD2 C11orf98 C12orf57 C18orf32 C1orf198 C8orf58 C8orf88 CABLES1 CABP7 CACNG4 CARD10 CCDC106 CCDC124 CCDC9B CCN2 CCS CD151 CDC42EP1 CDH11 CDH6 CDIPT CDK2 CHCHD5 CHLSN CKB CNN1 CNN2 CNPY4 CORO1B CPA4 CPSF1 CPT1C CRIP2 CRLF1 CSAD CSRP1 CTHRC1 CTIF CUL7 DAPK3 DBN1 DCAKD DCTN1 DDAH2 DELE1 DIXDC1 DLG4 DMPK DPM3 DUS1L DVL1 ECI1 EDN1 EGF EHBP1L1 EHD2 EMILIN1 EML3 ENTPD4 EPHB4 EPS8L2 ERBB2 ERCC2 FAAP100 FAAP20 FAM193B FAM89B FBLIM1 FBXW5 FCHSD1 FGFR2 FHIP2B FHOD1 FILIP1L FLYWCH2 FPGS FSCN1 FSD1 FZD2 FZD5 GABBR1 GABRE GADD45GIP1 GATD1 GDF6 GIGYF1 GLIS2 GPR39 GPS1 GPSM1 H1-10 H2BC5 HACD1 HDAC10 HEXIM1 HIP1R HSPB1 HYI IAH1 ID1 ID3 IDH2 IFFO1 INTS1 IRF3 ISYNA1 ITSN1 JUP KANK2 KCTD17 KCTD4 KDELR3 KIFC3 KIT KLHDC8B KRT19 KRT7 LAMA5 LCAT LIMD2 LIMS2 LIX1 LLGL1 LMF2 LMO7 LMOD1 LOXL3 LOXL4 LRCH4 LRP5 LRRC17 LXN LZTR1 MAGED4 MAN2C1 MAP3K12 MAPK12 MATCAP1 MBD3 MDFI MED16 MEIS3 MICALL2 MN1 MOSPD3 MPST MRNIP MRPL12 MRPL41 MRPS34 MSRB3 MST1 MTSS2 MUC1 MUS81 MXD4 MYL9 MYO1C MYRF NABP1 NDUFA11 NDUFC2 NEXN NFATC4 NHERF2 NLGN2 NME4 NMRAL1 NOX4 NPDC1 NPEPL1 NPRL3 NR2F1 NUDT16L1 NUDT22 NXN OBSL1 OCA2 PABPC1L PACSIN3 PAFAH1B3 PALM PAXX PCBP4 PCDH10 PCSK7 PDK2 PDLIM2 PDLIM7 PHLDB1 PIAS3 PIDD1 PIGQ PIK3IP1 PILRB PLCB3 PLEKHG2 PLEKHG5 PLK2 PLPPR2 PLSCR3 PLXNA3 PLXNB1 PLXNB3 PMF1 PMM1 PNKP PNPLA2 POLD4 POLR2L PPOX PPP1R9B PRAG1 PRICKLE1 PRR5L PSKH1 QTRT1 RAB11FIP3 RAB15 RABL6 RAMP1 RARB RBM4B RCN3 RDH5 REC8 RFLNA RHOT2 RNPEPL1 ROBO3 ROGDI ROMO1 RPRM RPUSD3 RRAS SAMD1 SAMD14 SARS2 SCRN2 SELENOH SEMA3F SERF1B SERTAD4 SESN3 SGSM2 SH3GLB2 SHARPIN SHISA4 SHROOM3 SIPA1 SLC10A3 SLC12A4 SLC25A11 SLC25A6 SLC2A4RG SLC38A10 SLC39A13 SLC4A3 SLC75A1 SLFN12 SMARCD3 SMCO4 SMIM11 SMTN SNRNP25 SPEG SPPL2B SPSB3 SSH3 ST6GAL2 STUB1 SUN2 SYDE1 SYNPO TAF1C TAF9B TAX1BP3 TEAD3 TGFB1I1 TGFB2 TGFB3 THBS1 THY1 TLN2 TM7SF2 TMED1 TMEM134 TMEM175 TMEM178A TMEM25 TMUB1 TNFRSF25 TNK2 TNS2 TOM1L2 TP53I13 TP53I3 TPM1 TPM2 TRAM2 TRAPPC14 TRAPPC5 TRIM41 TRMT2A TSPAN18 TSPAN2 TST TUBB2A TUBB2B TUBGCP6 UBL7 UCKL1 UPK3BL1 UQCC5 VGLL3 VPS51 WDR13 WNT5B XRCC1 YIF1B YIPF2 YPEL3 ZDHHC8 ZMIZ2 ZNF362 ZNF512B ZNF692 ZNF703 ZNRD2

Column: 12035_2023_3366_MOESM4_ESM.docx-0-Gene
Caption: annealing temperature and the primer sequence for each gene analyzed are described in Table **S3**  Supplementary Table 3 (DOCX 15 KB)
Genes (7): ACTC1 GAPDH IFIT2 IRF1 LMOD1 RFLNA XAF1
